Paper: PMC12191508
Source: Rummagene, which extracts columns of genes from supplementary tables. Genes are given as human symbols even where the study used another organism, and not in the table's order.

Column: cimb-47-00466.nxml-Table_3-Symbol
Genes (44): CCR2, TP53, SERPINE1, RIPK3, FURIN, IL6, IL17RA, ADAM17, EIF2AK3, CCND1, CDK4, IL1B, TLR7, TGFB1, CASP1, CXCL8, CASP3, EIF4E, CCL2, HIF1A, MAPK8, FASLG, STAT3, EP300, PTGS2, CASP9, AR, ADAM9, BCL2, RIPK1, SIGMAR1, STING1, IFNG, ACE2, TLR3, JAK1, ATP6V1A, CTSL, RIGI, PIK3C3, TYK2, AGTR1, TBK1, PIKFYVE
